Paper: PMC11570723
Gene lists read by software from the paper's tables and supplementary files (Rummagene). Names were converted to human gene symbols, whatever the organism studied; row order is not kept.

Column: main.nxml-Table_2-Unnamed_0
Genes (20): ATG5 ATG9A BECN1 FBXO32 FOXO1 GHR IGF1 IGF1R IGFBP2 IL1B MTOR MYF5 MYOD1 MYOG RPS6KB1 SQSTM1 TLR4 TNF TRIM63 VCAM1
